Source: Rummagene, which extracts columns of genes from supplementary tables. Genes are given as human symbols even where the study used another organism, and not in the table's order.

Genes (7): PDE4B PDE3B RPL13A PDE3A PDE4D B2M PDE4A
Column: BPH-175-2988.nxml--Unnamed_0
Caption: Total RNA was extracted from lung slices using the Maxwell **1**  Primer sequences used18SB2MRPL13APDE3APDE3BPDE4APDE4BPDE4D

Paper: PMC6016635
